Paper: PMC4392757
Source: Rummagene, which extracts columns of genes from supplementary tables. Genes are given as human symbols even where the study used another organism, and not in the table's order.

Column: v1.xml-TABLE_4-Gene
Genes (9): BAD, BCL2, CASP3, GAPDH, JAK1, PPP3CC, STAT3, TP53, YWHAG
